Paper: PMC6547541 (part 2 of 20)
Source: Rummagene, which extracts columns of genes from supplementary tables. Genes are given as human symbols even where the study used another organism, and not in the table's order.

Column: 13059_2019_1713_MOESM2_ESM.xlsx-PageRank_UP-Unnamed_46
Caption: regulatory changes that are invisible to current analytical approaches. Thus, we generated healthy and T**2**  MSigDB enrichments for gene sets with altered centrality. (XLSX 14300 kb)
Genes (17): TXN, SRF, RORB, TLR4, NEUROD1, SSBP3, RPS6KA5, ZNF414, NKX2-2, TWIST1, TRIM6, TSPYL2, ZNF90, SNAI2, MEIS3, TEAD3, RIPPLY2

Column: 13059_2019_1713_MOESM2_ESM.xlsx-PageRank_UP-Unnamed_47
Caption: regulatory changes that are invisible to current analytical approaches. Thus, we generated healthy and T**2**  MSigDB enrichments for gene sets with altered centrality. (XLSX 14300 kb)
Genes (14): ZNF419, SSBP3, SRY, MLXIPL, SUSD4, TCF21, NPAS3, NKX2-2, RPS6KA5, RORB, SRF, TRIM6, TXN, TWIST1

Column: 13059_2019_1713_MOESM2_ESM.xlsx-PageRank_UP-Unnamed_48
Caption: regulatory changes that are invisible to current analytical approaches. Thus, we generated healthy and T**2**  MSigDB enrichments for gene sets with altered centrality. (XLSX 14300 kb)
Genes (13): TLR4, TXK, SLIT3, TXN, RPS6KA5, SRY, TAF9, NPM1, NPAS3, NCK2, TCF7, TSPYL2, VWC2L

Column: 13059_2019_1713_MOESM2_ESM.xlsx-PageRank_UP-Unnamed_49
Caption: regulatory changes that are invisible to current analytical approaches. Thus, we generated healthy and T**2**  MSigDB enrichments for gene sets with altered centrality. (XLSX 14300 kb)
Genes (10): SERPINE2, NR6A1, NDN, TWIST1, YBX1, SNAI2, NR0B1, TLR4, TBL1X, TAGLN3

Column: 13059_2019_1713_MOESM2_ESM.xlsx-PageRank_UP-Unnamed_50
Caption: regulatory changes that are invisible to current analytical approaches. Thus, we generated healthy and T**2**  MSigDB enrichments for gene sets with altered centrality. (XLSX 14300 kb)
Genes (13): SRF, USP2, NEUROD1, SLIT3, TXN, TBL1X, TXK, TCF21, ZFP36L2, TWIST1, OSR2, NR6A1, TRIM6

Column: 13059_2019_1713_MOESM2_ESM.xlsx-PageRank_UP-Unnamed_51
Caption: regulatory changes that are invisible to current analytical approaches. Thus, we generated healthy and T**2**  MSigDB enrichments for gene sets with altered centrality. (XLSX 14300 kb)
Genes (11): SNAI2, TCF7, TEAD3, NGF, TRIP6, ZNF394, TCEAL1, TXK, PAX6, VWC2L, NRARP

Column: 13059_2019_1713_MOESM2_ESM.xlsx-PageRank_UP-Unnamed_52
Caption: regulatory changes that are invisible to current analytical approaches. Thus, we generated healthy and T**2**  MSigDB enrichments for gene sets with altered centrality. (XLSX 14300 kb)
Genes (8): TCF21, OSR2, NKX2-2, PF4, TXK, ZNF419, SRF, TLR4

Column: 13059_2019_1713_MOESM2_ESM.xlsx-PageRank_UP-Unnamed_53
Caption: regulatory changes that are invisible to current analytical approaches. Thus, we generated healthy and T**2**  MSigDB enrichments for gene sets with altered centrality. (XLSX 14300 kb)
Genes (9): SRY, ZNF81, TCF7, TXN, PAX6, TWIST1, TRIM6, NPAS3, PHB2

Column: 13059_2019_1713_MOESM2_ESM.xlsx-PageRank_UP-Unnamed_54
Caption: regulatory changes that are invisible to current analytical approaches. Thus, we generated healthy and T**2**  MSigDB enrichments for gene sets with altered centrality. (XLSX 14300 kb)
Genes (8): PF4, NPM1, SUSD4, TXK, TSPYL2, TLE2, PIK3R2, ZNF835

Column: 13059_2019_1713_MOESM2_ESM.xlsx-PageRank_UP-Unnamed_55
Caption: regulatory changes that are invisible to current analytical approaches. Thus, we generated healthy and T**2**  MSigDB enrichments for gene sets with altered centrality. (XLSX 14300 kb)
Genes (8): TRIM6, ZNF883, NR6A1, TAGLN3, PIK3R2, TWIST1, YBX1, POLR2I

Column: 13059_2019_1713_MOESM2_ESM.xlsx-PageRank_UP-Unnamed_56
Caption: regulatory changes that are invisible to current analytical approaches. Thus, we generated healthy and T**2**  MSigDB enrichments for gene sets with altered centrality. (XLSX 14300 kb)
Genes (6): POU2F3, ZNF90, ZCCHC18, TBL1X, OSR2, TSPYL2

Column: 13059_2019_1713_MOESM2_ESM.xlsx-PageRank_UP-Unnamed_58
Caption: regulatory changes that are invisible to current analytical approaches. Thus, we generated healthy and T**2**  MSigDB enrichments for gene sets with altered centrality. (XLSX 14300 kb)
Genes (5): TCF21, PF4, PSMC2, PRR16, TXN

Column: 13059_2019_1713_MOESM2_ESM.xlsx-PageRank_UP-Unnamed_59
Caption: regulatory changes that are invisible to current analytical approaches. Thus, we generated healthy and T**2**  MSigDB enrichments for gene sets with altered centrality. (XLSX 14300 kb)
Genes (5): RFX8, USP2, TCF7, PHB2, PSMC2

Column: 13059_2019_1713_MOESM2_ESM.xlsx-PageRank_DN-Unnamed_9
Caption: regulatory changes that are invisible to current analytical approaches. Thus, we generated healthy and T**2**  MSigDB enrichments for gene sets with altered centrality. (XLSX 14300 kb)
Genes (413): IRAK1, ORC1, CEBPG, TIPARP, ZNF511, GATC, DNAJC2, EIF2AK3, ZNF592, PIM1, USP21, RPL39, CTNND1, SCYL1, ELAVL1, TRIM11, PTGES2, CIC, BCL6B, MRTFB, HIF1A, CAMKK2, TRIM62, TCF3, CDC34, GMEB2, EIF5, SMARCA2, MICAL2, ABCF1, SIRT7, HNRNPA0, ZNF215, ESR1, PAWR, PLA2G1B, ZBTB3, AXIN1, ASXL3, TSPAN8, XRCC6, EP300, ZNF629, SMYD3, RNF41, HINT1, IRF7, TNIP2, PCK1, HCFC1, OVOL1, ARRB1, ERP29, MTA1, RPS2, NFE2L3, CDK9, ZBTB16, EGLN2, TRIB2, MNX1, ILK, LMNA, ASCL5, KDM6A, FGF10, SLC9A1, EEF2, NKX6-1, HMG20B, C6, EGFR, HAMP, ERF, SMARCD3, DAXX, NFIA, KANK2, PDPK1, MYC, LANCL2, RGS2, SUB1, ZNF710, NEDD4L, ELP1, SEC16B, IRF6, ZNF597, KHSRP, CRIP1, HNRNPUL1, SNRPA, MET, MAML1, RBM14, MYBBP1A, NFYC, CAST, KLF6, HMGXB3, RAF1, MN1, MYBL2, MED22, GREM2, BRD2, GSPT1, STRAP, ANXA7, TCF7L1, GTF2H4, CLPTM1, CTIF, ZNF219, CA9, MPV17L2, MECP2, PIR, ITGA6, MRTFA, MORF4L1, F2, BHLHA15, CHD8, CRY2, HGS, AKNA, POFUT1, ZNF667, ALDH1A2, TP53INP1, NPAS2, MED15, NUP85, SF3B4, MTG1, PPRC1, ZNF655, LGR4, F2RL1, ERCC3, CCNE1, KIAA1958, AKT2, WDR5, TAF6, BAP1, SRCAP, CEBPA, TFAM, CBX4, SMARCB1, CEBPD, TRADD, TICAM1, SAV1, CDX2, PNRC1, MKKS, CCNH, ZFP36, MAN2B1, PTPN22, RBPJ, PFDN1, RBX1, SIRT6, FKBP8, ATF5, EMSY, RAB27A, MACC1, OTX1, BRF1, PIWIL2, C5, CAMK1D, ETS1, F12, HNRNPR, RPL7, PINK1, SMAD6, PRKDC, TRIM24, MBTD1, RPLP0, H2AC6, PRR13, ZBTB22, TAF11, NR2F6, TET2, SRPK1, CDC6, ZMIZ2, TNFRSF1B, MKNK1, CD4, ATF3, EXOSC5, MED25, ZNF362, OLIG1, ZNF420, POU2AF1, RNH1, TGIF2, EIF4G1, E2F3, RTF1, HMGA1, CSDC2, PARP10, H1-2, PRCC, NFKB2, LEFTY1, MNAT1, TRIM38, NME2, RLIM, NPNT, SMG5, CAMK1, NACC1, BUD23, CELSR2, SCAP, RPS6KB2, MAP2K3, MAP3K5, APH1A, HSBP1, EPOP, MAVS, MACROH2A2, EBF1, MAF1, PSMB10, OTUD7B, SAMHD1, ONECUT1, SCRT1, NCOA2, PIWIL4, APBA2, KAT5, EIF2AK4, MED12, NAA60, MEGF8, ZNF611, TRIM8, TEAD4, MNT, CILK1, SPRED2, GMCL1, CTNNBIP1, APBB1, RBM15B, TADA3, NFXL1, TARBP2, ACIN1, AKAP8, MGRN1, RUVBL2, LEPR, DAPK3, LTF, KDM2A, PRKCSH, NOP2, SIX3, MKNK2, BCL6, ZFHX3, FLII, ATP6AP2, TFPT, HES6, RALY, LSM14A, NR2F2, VTN, INO80E, SFPQ, FRMD8, MED10, UBXN2A, CHEK2, MED1, TAF15, P2RY1, CRTC2, TNFSF13, CTDSP1, GPRC5C, POLR2H, POM121, BCL3, SETD1B, CC2D1A, ATP2B4, ZNF440, NR5A2, LBH, MLLT1, SETD7, KDM5C, IREB2, NOS1, TCEAL4, REL, SSB, ARRB2, GTF3C1, HNRNPAB, CDH13, POLD1, C4A, RB1CC1, POU6F2, SMAD1, FZD2, VARS2, HIRA, MED31, PLA2G10, THRAP3, TARS2, MTA2, ZNF208, CDC37, BCAR1, SMARCD1, DNTTIP1, TRAF7, AGT, NFKBIL1, WWC1, RPL9, SCRT2, S1PR1, PROX1, SORBS3, ZBTB7A, DDX6, DNM2, TAF8, PTK2B, UBAP2, IFI16, TCEA3, FABP4, RHOG, NFKBIB, FBXW11, JUN, PRDM16, E2F1, USP16, PATZ1, RBM39, GTF2IRD1, RBM8A, EEFSEC, NOSTRIN, BRD9, CHMP1A, POLDIP3, SRSF9, ACO1, RBPMS2, NSD3, PKIG, YAP1, U2AF2, TSKU, TOB2, ZNF704, HSF1, MIF4GD, STAT1, CTH, HOXB2, SMO, ARGLU1, PBX1, FZD5, ASCL2, SATB1, TOP1, G6PC1, TFE3, PRKD2, ZNF460, TBL1Y, SNRNP70, EDC3, IGF2, PTPA, RNF40, INPPL1, TRABD, CAMTA1, DDX11, SOX8, DOT1L, IRF5

Column: 13059_2019_1713_MOESM2_ESM.xlsx-PageRank_DN-Unnamed_10
Caption: regulatory changes that are invisible to current analytical approaches. Thus, we generated healthy and T**2**  MSigDB enrichments for gene sets with altered centrality. (XLSX 14300 kb)
Genes (427): CHD8, ZNF618, ZBTB16, PPRC1, ZNF768, POFUT1, GTF2H4, TRIM8, TAF11, CRIP1, DDX6, DOT1L, LTF, RTF1, RBPJ, MAP3K5, ZBTB45, SMARCB1, FKBP8, IRF7, CDC34, ARGLU1, CDC6, KAT5, SUPT5H, APH1A, MED12, TCEAL4, EGLN2, HNRNPAB, SMARCD3, RB1CC1, LMNA, ZNF205, SATB1, DAPK3, CIC, F2, TOP1, AGT, CTNND1, ZBTB3, POLD1, ZNF511, LGR4, CA9, TRIM24, EPOP, EXOSC5, ACIN1, CILK1, MLLT1, SOX8, SEC16B, PARP10, GREM2, G6PC1, RPS6KB2, WDR5, SMO, ELAVL1, STK16, TRABD, PBX1, ONECUT1, MNT, APBA2, CHEK2, ERCC3, CBX4, POLDIP3, SALL2, OLIG1, FZD2, IRAK1, FRMD8, SIX3, ZNF215, CDK9, F12, PIWIL2, FABP4, PRCC, TNFSF13, BCL6B, TGIF2, USP21, NAA60, CHMP1A, KIAA1958, ERP29, RPLP0, APBB1, EEF2, PDPK1, MBTD1, HSF1, LANCL2, H1-2, SMAD6, MAF1, TRIM38, MRTFB, SRSF9, PIR, ZNF667, PATZ1, TOB2, CDC37, WWC1, PROX1, ZXDB, ATF3, RLIM, TNFRSF1B, RPS2, BCAR1, MECP2, PTPN22, PKIG, AKT2, CELSR2, MICAL2, OTUD7B, MKNK1, CTH, MIF4GD, SRPK1, ZNF219, GMCL1, KDM5C, FZD5, HIF1A, P2RY1, MNAT1, THRAP3, F2RL1, ZBED6, TET2, OVOL1, ASXL3, ZBTB7A, ZNF420, S1PR1, CEBPA, CLPTM1, ITGA6, AXIN1, PNRC1, TIPARP, HCFC1, DAXX, PRDM16, SF3B4, POLR2H, ATP2B4, E2F1, BAP1, AKNA, PTPA, BCL6, MN1, NEDD4L, ASCL2, HES6, SRCAP, GATC, FGF10, ZNF629, TAF15, ILK, ZNF704, NACC1, TARBP2, CD4, MYBBP1A, FLII, ZNF611, CSDC2, MET, RPL9, LSM14A, INPPL1, EIF2AK4, DDX11, NFYC, ZNF592, MAVS, HNRNPR, NFKBIB, PCK1, TADA3, PTGES2, NR2F2, LEPR, NR5A2, NOSTRIN, SSB, HMGXB3, TAF6, PSMB10, MYC, SMYD3, NFKB2, ZMIZ2, BRD2, RBM14, TRADD, RUVBL2, ZNF208, RAB27A, TRIM11, NKX6-1, C5, MKKS, PAWR, ZBTB22, LEFTY1, MPV17L2, MRTFA, SUB1, RPL7, SFPQ, YAP1, CTDSP1, BCL3, BRD9, SLC9A1, MAP2K3, PFDN1, CTIF, CAMTA1, JUN, SAMHD1, CAST, RNF40, MKNK2, RBM39, SNAPC5, SMARCD1, NR2F6, HIRA, SNRPA, ZNF664, XRCC6, RBX1, RNF25, KHSRP, IFI16, SORBS3, MTG1, SIRT6, ACO1, HINT1, REL, SAV1, BUD23, NFE2L3, SCRT1, IGF2, SIRT7, GTF3C1, KDM6A, MED10, MEGF8, KLF6, C6, CAMK1D, TFE3, PIM1, TFAM, MNX1, MGRN1, HGS, OTX1, MACC1, DNTTIP1, BHLHA15, MED25, ZSCAN21, BRF1, H2AC6, RPL39, MYBL2, PRKCSH, LBH, NCOA2, TNIP2, VTN, CEBPD, ESR1, PRKDC, TAF8, RBM8A, MAN2B1, EIF5, SMARCA2, UBAP2, PINK1, HSBP1, PRKD2, MACROH2A2, CDH13, EP300, KANK2, VARS2, STRAP, MED1, CCNE1, TCEA3, PRR13, ATP6AP2, TRAF7, MED15, SNRNP70, EEFSEC, IRF6, MED31, HMGA1, RNF41, NOS1, POM121, FBXW11, EDC3, ASCL5, EBF1, IRF5, ZFP36, ZNF440, PTK2B, HOXB2, ATF5, MTA1, PIWIL4, GPRC5C, MORF4L1, TP53INP1, SETD7, PLA2G10, CTNNBIP1, MTA2, SMG5, CRY2, STAT1, SMAD1, TCF19, ZNF444, MED22, SCRT2, ZNF775, KDM2A, CCNH, ZBTB26, SCAP, SCYL1, IREB2, ORC1, RBPMS2, TEAD4, CAMK1, POU2AF1, NSD3, POU6F2, ZNF655, RHOG, TCF7L1, NFXL1, USP16, NFIA, NPNT, EMSY, INO80E, TARS2, HAMP, E2F3, AKAP8, CC2D1A, EIF4G1, ERF, TCF3, C4A, GMEB2, TICAM1, RGS2, ARRB2, NOP2, ARRB1, ZNF513, TRIM62, ANXA7, NPAS2, HNRNPA0, HNRNPUL1, ELP1, MAML1, PLA2G1B, ZNF524, ZNF362, EGFR, GSPT1, RALY, ZFHX3, CAMKK2, TSPAN8, SPRED2, DNM2, RBM15B, UBXN2A, NME2, NUP85, EIF2AK3, CRTC2, HMG20B, ZNF710, DNAJC2, TSKU, CDX2, TRIB2, ETS1, RAF1, CEBPG, GTF2IRD1, RNH1, NFKBIL1, SETD1B, U2AF2, ALDH1A2

Column: 13059_2019_1713_MOESM2_ESM.xlsx-PageRank_DN-Unnamed_11
Caption: regulatory changes that are invisible to current analytical approaches. Thus, we generated healthy and T**2**  MSigDB enrichments for gene sets with altered centrality. (XLSX 14300 kb)
Genes (432): TNIP2, SMARCB1, PRR13, FZD2, CHD8, PTGES2, ALDH1A2, PRDM16, TRIM8, VTN, PKIG, RBX1, OTUD7B, MED31, ETS1, RBM8A, TNFSF13, GREM2, KIAA1958, ZNF597, CCNH, TFE3, DDX6, KANK2, MYC, CDC34, MTA1, ASCL5, E2F1, HMGXB3, SOX8, RHOG, ITGA6, HAMP, ZFP36, DNTTIP1, APBA2, SMARCA2, ELP1, TRADD, NR2F6, CDC37, CEBPG, TOP1, HNRNPUL1, TGIF2, HIRA, ESR1, MKNK1, GPRC5C, TRIM11, H2AC6, TRABD, ASCL2, PNRC1, SUPT5H, MLLT1, CAMK1, SRSF9, DAXX, ACO1, NFKBIB, TET2, TP53INP1, EIF2AK4, TSPAN8, HSBP1, SAFB2, JUN, ZNF768, SIX3, FRMD8, GTF2IRD1, BCL6B, SMARCD3, HGS, ZNF775, NOP2, TRIM24, HNRNPR, CTIF, NFE2L3, CRIP1, KHSRP, DNM2, REL, PTPN22, GTF3C1, MACROH2A2, CC2D1A, MORF4L1, ZNF655, ZNF664, FABP4, ERP29, RPS6KB2, POU6F2, PTK2B, TRIM62, ZBTB45, ZFHX3, RBPMS2, TFAM, NME2, POLD1, EDC3, ATP6AP2, LTF, ZSCAN21, MPV17L2, CRY2, EIF2AK3, ERCC3, LEFTY1, TARBP2, MICAL2, PBX1, PIM1, RALY, RAB27A, F2, WWC1, ZNF629, TARS2, MED10, PFDN1, ANXA7, ZNF676, PINK1, CHMP1A, ZNF444, SMAD1, NFYC, SRCAP, ZBTB26, CRTC2, RPL7, ARRB2, NFKB2, CEBPD, ZBED6, KAT5, CAST, RLIM, PIWIL2, ARGLU1, FBXW11, SCRT2, RGS2, SMYD3, BHLHA15, ZNF219, ARRB1, RPL9, ATF3, SNAPC5, EIF4G1, PLA2G10, CIC, VARS2, TSKU, ZNF440, TFPT, PDPK1, NKX6-1, LSM14A, TBL1Y, ZXDB, CA9, PCK1, FLII, HSF1, EIF5, USP21, CDH13, RBM14, CEBPA, MEGF8, CBX4, OVOL1, G6PC1, SIRT6, EGLN2, NUP85, HOXB2, PATZ1, ONECUT1, ELAVL1, MN1, ZNF592, TAF15, NPNT, ZNF460, HIF1A, RNH1, AXIN1, LEPR, EPOP, SMG5, SMO, ZNF420, NFIA, TAF11, MET, NSD3, AKT2, E2F3, PRCC, ATF5, ZNF710, PRKDC, IRAK1, MBTD1, HES6, CAMTA1, NOSTRIN, MAN2B1, MYBBP1A, H1-2, GTF2H4, GMEB2, SCRT1, NCOA2, SATB1, PAWR, MKNK2, AKNA, ZNF598, LGR4, F12, TNFRSF1B, THRAP3, APBB1, NR2F2, TCF19, TOB2, PRKD2, EEF2, SPRED2, MKKS, BCL6, RB1CC1, NPAS2, TAF8, USP16, ATP2B4, FGF10, SEC16B, BUD23, MED12, CCNE1, ZMIZ2, SALL2, IRF5, TCF7L1, HINT1, STRAP, HNRNPA0, YAP1, ZNF704, HMG20B, STAT1, NR5A2, ZNF611, GMCL1, MACC1, SNRPA, RPS2, SMAD6, CDX2, SF3B4, EXOSC5, LANCL2, EEFSEC, NACC1, NOS1, PSMB10, CILK1, PIR, MED22, SCAP, DOT1L, U2AF2, CDC6, SETD7, DNAJC2, CLPTM1, ZNF362, GATC, CAMK1D, TAF6, PARP10, PTPA, RNF41, EBF1, SMARCD1, ZNF667, C6, MAVS, OTX1, CAMKK2, MED25, ILK, ZBTB7A, RPLP0, NAA60, SFPQ, CTNND1, SAV1, ZBTB16, NFXL1, ORC1, ZNF865, ZNF205, KLF6, AGT, PPRC1, TRIM38, ERF, KDM5C, RBM39, LBH, C5, AKAP8, LMNA, BRF1, OLIG1, POLR2H, CD4, TICAM1, MGRN1, IFI16, IGF2, INO80E, S1PR1, TRIB2, KDM6A, IREB2, RUVBL2, MIF4GD, PLA2G1B, STK16, PROX1, POU2AF1, GSPT1, RPL39, DDX11, SLC9A1, P2RY1, HNRNPAB, TRAF7, BCAR1, MAP2K3, MYBL2, HMGA1, CTDSP1, ZNF524, HCFC1, MRTFB, MAML1, BRD9, SAMHD1, KDM2A, NEDD4L, MED15, RBPJ, XRCC6, MNX1, TCF3, MNAT1, RNF25, WDR5, POM121, POLDIP3, SORBS3, CHEK2, PRKCSH, INPPL1, CTNNBIP1, SUB1, SIRT7, RAF1, F2RL1, CTH, TADA3, MED1, TCEA3, ZNF213, CELSR2, TEAD4, ZBTB3, MRTFA, RBM15B, EP300, MECP2, EGFR, IRF7, SRPK1, ZNF215, SETD1B, CSDC2, SSB, IRF6, ZNF324, UBXN2A, BCL3, PIWIL4, SNRNP70, C4A, FZD5, DAPK3, MTG1, BRD2, RNF40, ZBTB22, UBAP2, RTF1, EMSY, BAP1, MNT, ZNF513, MAP3K5, CDK9, FKBP8, NFKBIL1, TIPARP, TCEAL4, MAF1, SCYL1, POFUT1, MTA2, APH1A

Column: 13059_2019_1713_MOESM2_ESM.xlsx-PageRank_DN-Unnamed_12
Caption: regulatory changes that are invisible to current analytical approaches. Thus, we generated healthy and T**2**  MSigDB enrichments for gene sets with altered centrality. (XLSX 14300 kb)
Genes (432): PPRC1, SMAD1, RNF41, PIM1, IREB2, CDC6, RAB27A, CBX4, ZNF440, CEBPA, ERF, OTX1, PRCC, TFPT, ARRB1, TET2, SPRED2, DNM2, ANXA7, RB1CC1, HIRA, CCNE1, HGS, POLDIP3, ZNF215, GMCL1, SFPQ, CAMK1, ETS1, CC2D1A, MRTFB, MAF1, CEBPG, POU2AF1, MED22, ALDH1A2, NR2F2, ZBTB45, PCK1, GTF3C1, AKT2, PINK1, DAXX, ATF5, ZNF208, ILK, CHMP1A, MRTFA, RBX1, RNH1, GTF2IRD1, ATF3, RPL9, USP16, NFE2L3, ELAVL1, GSPT1, TNFSF13, PFDN1, SMAD6, LSM14A, ZNF592, CDX2, PBX1, HAMP, RNF40, WDR5, PDPK1, U2AF2, NME2, OTUD7B, HNRNPA0, C4A, UBXN2A, SMARCA2, TCEAL4, NOP2, PSMB10, SMYD3, HMGXB3, CLPTM1, VTN, KHSRP, TRIM24, SCRT2, LANCL2, TCF7L1, PTPN22, ZNF837, ONECUT1, SNAPC5, RTF1, NFKB2, ZNF311, SAV1, MYC, ZNF664, RUVBL2, TCEA3, TCF3, EIF4G1, PIWIL2, RBPMS2, NFYC, TRIM38, DNTTIP1, SMARCB1, F12, TRIM62, BAP1, CRIP1, STAT1, VARS2, F2, SOX8, MEGF8, ZNF205, LGR4, GPRC5C, HOXB2, RPL39, MKKS, IRF5, MYBBP1A, SMARCD1, RLIM, ORC1, ZNF704, ATP6AP2, HSF1, PTGES2, GREM2, TRIM8, CAMKK2, ZNF598, ASCL2, HINT1, MORF4L1, REL, SRPK1, RPL7, RPS6KB2, CD4, SMO, ZNF444, POFUT1, UBAP2, TEAD4, MAP3K5, SIRT6, GTF2H4, PLA2G1B, LBH, CIC, TRIM11, ZNF524, CHEK2, INPPL1, SNRPA, ZNF710, CTDSP1, FKBP8, EIF2AK4, LEFTY1, NFKBIL1, EXOSC5, FGF10, HIF1A, EGLN2, BCL3, F2RL1, RGS2, SF3B4, PRKDC, H2AC6, HMGA1, SATB1, MACC1, ZNF775, KDM6A, NFIA, TICAM1, PRKD2, OLIG1, SALL2, LMNA, MGRN1, CAST, MKNK1, TAF11, TAF8, NR2F6, SAFB2, TIPARP, JUN, CA9, CAMTA1, H1-2, ZNF655, RAF1, IGF2, FABP4, ZBTB16, ZNF785, MED10, CDH13, ZNF865, CSDC2, USP21, TCF19, TRADD, TNFRSF1B, XRCC6, BRD9, MNX1, MNAT1, PRKCSH, RBM8A, PLA2G10, RHOG, MAVS, MKNK2, PIR, SIX3, IFI16, ELP1, TSPAN8, TRIB2, APBB1, MAML1, WWC1, SMARCD3, CDC34, AKAP8, MET, DOT1L, NOSTRIN, ZFP36, NPNT, MBTD1, MYBL2, PAWR, EP300, LTF, GATC, ZNF618, NFXL1, HCFC1, RBM15B, POU6F2, MIF4GD, SORBS3, CELSR2, MECP2, BCL6, ERP29, ZBTB3, CTIF, BCAR1, PRDM16, SIRT7, EEFSEC, ZNF213, POM121, SRSF9, FZD2, SETD7, CEBPD, FRMD8, TNIP2, HNRNPAB, SMG5, PRR13, MTA1, ERCC3, PATZ1, TARS2, ZBTB22, MED12, STRAP, LEPR, ARGLU1, MED31, C5, SAMHD1, CTNND1, ZNF611, ITGA6, ZNF420, HES6, IRAK1, THRAP3, EIF2AK3, EGFR, TAF6, POLR2H, FZD5, SSB, TRAF7, RBM39, ZBTB7A, RPS2, NKX6-1, PTPA, YAP1, ZSCAN21, HMG20B, RNF25, ZNF219, KAT5, KANK2, NUP85, PNRC1, NR5A2, IRF7, NSD3, RBM14, SLC9A1, MTG1, CILK1, ZBTB26, TFE3, FLII, AXIN1, E2F1, ZNF513, CRTC2, EDC3, CRY2, CHD8, SNRNP70, SRCAP, PROX1, ZNF667, NFKBIB, CTH, BHLHA15, MED1, NAA60, SCAP, POLD1, MED15, TFAM, IRF6, PIWIL4, PARP10, NACC1, ZNF324, NCOA2, MTA2, DDX11, PTK2B, CAMK1D, ZXDB, ATP2B4, MICAL2, TSKU, G6PC1, NOS1, OVOL1, APBA2, SEC16B, RBPJ, KIAA1958, SCRT1, ARRB2, TGIF2, HSBP1, ASCL5, MAN2B1, EMSY, SETD1B, FBXW11, MPV17L2, CTNNBIP1, BUD23, ZNF597, MACROH2A2, HNRNPUL1, EIF5, TAF15, KDM2A, TP53INP1, S1PR1, MED25, SUPT5H, APH1A, ZNF768, TADA3, ESR1, TOP1, SCYL1, INO80E, NEDD4L, KDM5C, MNT, TARBP2, ZMIZ2, DNAJC2, ZFHX3, RALY, DAPK3, EBF1, STK16, KLF6, CDC37, ZNF629, MLLT1, C6, TRABD, TOB2, CCNH, GMEB2, NPAS2, TBL1Y, MAP2K3, ZBED6, BRF1, RPLP0, PKIG, CDK9, P2RY1, HNRNPR, BRD2, DDX6, ZNF362, SUB1, ZNF511, BCL6B, MN1, E2F3, EEF2

Column: 13059_2019_1713_MOESM2_ESM.xlsx-PageRank_DN-Unnamed_13
Caption: regulatory changes that are invisible to current analytical approaches. Thus, we generated healthy and T**2**  MSigDB enrichments for gene sets with altered centrality. (XLSX 14300 kb)
Genes (426): CTNNBIP1, PTK2B, ZNF611, HGS, IRF7, INPPL1, SMAD1, PINK1, SMYD3, ZNF597, PPRC1, TCF19, TRIM8, PRKD2, GTF2IRD1, TRADD, ERCC3, EBF1, SOX8, MTG1, E2F3, CSDC2, BCL6B, C4A, RUVBL2, MBTD1, ZNF324, YAP1, KLF6, SNRPA, TNIP2, PROX1, ARRB2, INO80E, RHOG, UBXN2A, SMARCD3, RALY, ASCL2, G6PC1, LSM14A, SNAPC5, TCEAL4, CCNE1, CIC, ZBED6, ATF5, PRKDC, HINT1, USP16, TRABD, PIWIL2, SEC16B, NPNT, TFPT, CA9, IRF6, CEBPA, MED15, ZNF208, MKKS, PSMB10, MGRN1, SIRT7, ZNF511, SF3B4, CD4, POU2AF1, PFDN1, MPV17L2, ZNF768, ZNF420, TIPARP, DDX6, HNRNPA0, CEBPG, EMSY, CHMP1A, TEAD4, FGF10, GMCL1, VTN, DNM2, RBM14, HOXB2, MED25, POU6F2, ILK, TP53INP1, ETS1, APH1A, KDM6A, HSF1, MACC1, PKIG, HNRNPR, RNF25, MYBL2, HMGA1, ONECUT1, BCL6, SMARCA2, PTPA, PTPN22, RGS2, PRKCSH, OVOL1, SLC9A1, ZNF865, EGLN2, TSPAN8, FRMD8, MED31, TADA3, E2F1, BRF1, TOP1, NFKBIB, ZNF215, ITGA6, SAV1, MORF4L1, UBAP2, SETD7, TFAM, KIAA1958, MKNK1, ZBTB7A, CLPTM1, TBL1Y, EIF2AK3, KANK2, CC2D1A, RBPJ, NOP2, C6, CAMK1, MN1, SRCAP, NFKB2, TCEA3, SMG5, POFUT1, NOS1, GPRC5C, BAP1, ZBTB16, HAMP, ZNF598, IREB2, ZNF618, VARS2, F12, CDC6, MNX1, ZNF667, MAN2B1, NEDD4L, ARRB1, PIWIL4, CDH13, ELP1, ZNF592, RTF1, NKX6-1, DNAJC2, CRTC2, FLII, TARBP2, CELSR2, SRSF9, EEFSEC, TNFRSF1B, NFIA, TSKU, NCOA2, MYC, ZMIZ2, MED12, NFE2L3, THRAP3, MKNK2, RPL7, HIRA, HIF1A, ZNF362, CTDSP1, MED22, WWC1, RBPMS2, SCAP, TNFSF13, PARP10, BUD23, TICAM1, EPOP, TARS2, EIF5, ZFHX3, C5, HES6, CAST, WDR5, HNRNPUL1, BRD2, NSD3, PRDM16, RPL9, P2RY1, CDK9, NPAS2, SIX3, CHD8, TAF15, STRAP, CAMTA1, ZNF524, ALDH1A2, RPS2, POM121, ZNF213, RBX1, BCL3, ANXA7, ZBTB26, TFE3, DAPK3, RB1CC1, ATF3, POLR2H, GTF3C1, SUPT5H, RAF1, CHEK2, RBM39, HSBP1, TAF6, XRCC6, EIF2AK4, STAT1, PIM1, RAB27A, TCF3, SMAD6, MNAT1, TOB2, RPLP0, SCYL1, MRTFA, CCNH, ATP2B4, DDX11, ZNF704, GATC, NACC1, APBB1, RLIM, CRIP1, FKBP8, IFI16, BHLHA15, NFYC, SCRT2, MECP2, NAA60, PBX1, F2, RNF40, SAFB2, TAF11, SALL2, PAWR, NR5A2, CDX2, NR2F6, REL, IRF5, MAP3K5, RNF41, KDM5C, MACROH2A2, FBXW11, LANCL2, MIF4GD, LEPR, ZNF775, GREM2, DAXX, SMO, TAF8, TRAF7, ERP29, ZBTB3, OTX1, ZNF219, TRIM38, SUB1, PRR13, KHSRP, MET, LMNA, ZSCAN21, ZBTB22, CBX4, MTA2, ELAVL1, CTNND1, H1-2, SPRED2, GTF2H4, ZNF785, MRTFB, OLIG1, LEFTY1, JUN, NME2, ZNF837, ESR1, PCK1, PIR, PLA2G10, H2AC6, TRIB2, EIF4G1, ZNF513, FZD5, PRCC, HMG20B, ZNF629, DNTTIP1, CILK1, TET2, SAMHD1, SORBS3, ERF, KAT5, ZFP36, CEBPD, FABP4, ZXDB, RBM15B, TRIM24, HMGXB3, RBM8A, MAVS, MAP2K3, FZD2, MEGF8, ZNF710, U2AF2, ORC1, OTUD7B, S1PR1, SMARCD1, MAF1, PLA2G1B, CRY2, POLD1, MED1, STK16, IRAK1, SFPQ, RPL39, PDPK1, CTH, MNT, EP300, MAML1, ZBTB45, SIRT6, AXIN1, TRIM11, CTIF, SNRNP70, SRPK1, SMARCB1, MTA1, ZNF655, EGFR, LTF, BCAR1, NFXL1, PATZ1, POLDIP3, IGF2, EDC3, LBH, NUP85, CAMK1D, CDC34, RNH1, GMEB2, F2RL1, EEF2, BRD9, MICAL2, PNRC1, ATP6AP2, PTGES2, LGR4, MED10, CDC37, SETD1B, KDM2A, MYBBP1A, RPS6KB2, MLLT1, EXOSC5, GSPT1, TCF7L1, ZNF444, ZNF205, SCRT1, NFKBIL1, NR2F2, HCFC1, ZNF460, HNRNPAB, SSB, USP21, DOT1L, NOSTRIN, TRIM62, TGIF2, SATB1, ZNF664

Column: 13059_2019_1713_MOESM2_ESM.xlsx-PageRank_DN-Unnamed_14
Caption: regulatory changes that are invisible to current analytical approaches. Thus, we generated healthy and T**2**  MSigDB enrichments for gene sets with altered centrality. (XLSX 14300 kb)
Genes (422): MACC1, WDR5, PLA2G1B, KDM6A, MLLT1, PIM1, ZSCAN21, FZD2, TAF6, NOS1, IGF2, TRIB2, RNF25, CAST, TAF15, ARRB2, CDC6, CRTC2, FRMD8, NSD3, SIRT7, HCFC1, BCL3, AXIN1, RBM8A, TNFSF13, HMG20B, ZNF511, GMCL1, GTF2IRD1, TARS2, SMG5, HNRNPUL1, HNRNPAB, HIRA, ELP1, PIR, HSF1, PATZ1, USP16, PSMB10, ZBED6, CTNNBIP1, MNX1, VTN, RLIM, NKX6-1, S1PR1, PFDN1, USP21, RBM39, NR2F2, MAN2B1, HMGA1, EP300, ZBTB22, SCYL1, ELAVL1, ZNF362, MED31, SALL2, STRAP, SNAPC5, STK16, RNH1, MIF4GD, ORC1, NAA60, FABP4, NCOA2, ZXDB, CRIP1, SAFB2, SMYD3, SNRNP70, RPL39, TSKU, DDX11, CDH13, TFPT, NME2, SETD1B, SCRT2, SMO, ERF, GREM2, TIPARP, ASCL5, BHLHA15, GTF3C1, TCF19, RTF1, BRD9, ERCC3, RBPMS2, EBF1, MYBBP1A, BUD23, TRIM24, ZNF513, PARP10, PNRC1, CBX4, CTDSP1, ZNF324, ERP29, P2RY1, MET, ASCL2, PRKDC, CTIF, XRCC6, FGF10, THRAP3, CDX2, POM121, MNAT1, MAP3K5, ZNF655, BRD2, MAVS, SIRT6, DDX6, CC2D1A, YAP1, PTK2B, LANCL2, NR5A2, TET2, MRTFB, HMGXB3, RNF41, PRKCSH, SAMHD1, ZBTB3, POU2AF1, TRIM62, ZNF768, APH1A, MAP2K3, MKNK2, SAV1, POLR2H, TCF7L1, ZNF664, RNF40, EIF4G1, ZNF208, SMARCD3, TCEA3, TRIM11, ZNF785, MED15, ZNF598, CD4, INO80E, ESR1, FZD5, RAF1, KDM5C, TRIM38, PRKD2, GMEB2, INPPL1, CCNH, RBM14, DOT1L, ZNF667, ZBTB45, RHOG, FBXW11, H2AC6, HGS, PBX1, OVOL1, TICAM1, NFKBIB, ZNF775, PRCC, NPNT, FLII, STAT1, DNM2, PPRC1, ATF3, LSM14A, ZBTB7A, CTNND1, ETS1, TFE3, PRDM16, DAXX, MBTD1, HIF1A, VARS2, EEFSEC, RAB27A, SUPT5H, PINK1, SNRPA, MED10, ZNF592, ZMIZ2, NOSTRIN, HOXB2, RALY, EEF2, C5, RBPJ, TP53INP1, TRAF7, SMARCB1, CELSR2, ZNF710, GSPT1, BCL6B, NFKBIL1, ZNF420, TFAM, HES6, MPV17L2, LBH, SMAD1, OTX1, SCAP, TOB2, MRTFA, MYC, PROX1, TNIP2, CAMK1, TNFRSF1B, MKKS, PKIG, SPRED2, EIF5, IREB2, CIC, POFUT1, JUN, G6PC1, SIX3, BCAR1, NPAS2, CAMKK2, U2AF2, MAML1, HAMP, KDM2A, NUP85, RPS2, E2F3, CHEK2, ARRB1, PDPK1, POLDIP3, CSDC2, EGFR, TBL1Y, TCEAL4, ZFP36, FKBP8, SRCAP, PIWIL4, POU6F2, LMNA, KANK2, LTF, ATF5, SETD7, RPLP0, ITGA6, SCRT1, CDC37, TADA3, ATP6AP2, RGS2, SEC16B, TGIF2, IFI16, LGR4, MORF4L1, RPL7, TOP1, MGRN1, NOP2, RBM15B, ZNF704, KLF6, ZNF597, CLPTM1, OTUD7B, GATC, CA9, ZNF524, ZNF865, RPS6KB2, PLA2G10, IRF7, OLIG1, POLD1, NFYC, F12, MTA2, SRSF9, EXOSC5, MYBL2, H1-2, CEBPA, SOX8, EIF2AK4, NR2F6, MED1, CEBPD, TRABD, SMARCD1, CCNE1, CHD8, ZNF219, PTGES2, UBAP2, NACC1, TARBP2, SFPQ, PCK1, MED22, E2F1, NFXL1, NFIA, SUB1, RPL9, ZNF460, EDC3, BAP1, CDC34, LEPR, CAMTA1, SMAD6, ZNF444, PIWIL2, ATP2B4, F2RL1, C6, TEAD4, ZNF205, SLC9A1, SORBS3, ZNF629, ZBTB26, CRY2, PRR13, MICAL2, ZNF440, RUVBL2, KAT5, ZBTB16, C4A, CAMK1D, MTG1, IRF5, MED25, MAF1, DNAJC2, ZFHX3, LEFTY1, TAF8, PTPA, APBB1, TSPAN8, ZNF618, ZNF215, EIF2AK3, TRADD, MTA1, MED12, SRPK1, MKNK1, BCL6, TAF11, SMARCA2, F2, EMSY, WWC1, DAPK3, HINT1, IRF6, HNRNPR, NEDD4L, ONECUT1, SF3B4, MECP2, RB1CC1, ZNF213, CEBPG, CHMP1A, KIAA1958, MNT, HSBP1, ILK, TCF3, MN1, CTH, EGLN2, REL, HNRNPA0, NFKB2, MACROH2A2, TRIM8, PAWR, CDK9, SATB1, SSB, RBX1, CILK1, KHSRP, MEGF8, PTPN22, GPRC5C, UBXN2A, NFE2L3, IRAK1, GTF2H4

Column: 13059_2019_1713_MOESM2_ESM.xlsx-PageRank_DN-Unnamed_15
Caption: regulatory changes that are invisible to current analytical approaches. Thus, we generated healthy and T**2**  MSigDB enrichments for gene sets with altered centrality. (XLSX 14300 kb)
Genes (420): PKIG, ZNF785, NR2F2, FRMD8, TFAM, ZNF511, WWC1, SLC9A1, POM121, TADA3, ERF, ZFP36, CRY2, SETD1B, PROX1, ZBTB16, EIF4G1, SAMHD1, CDH13, RB1CC1, MTA1, E2F1, ESR1, ZBTB45, OVOL1, TRIM24, CAMKK2, RNF25, MAN2B1, PRKDC, GMCL1, PLA2G1B, BCL6, SNRNP70, CHEK2, BRD9, FABP4, RNF40, CILK1, RBPMS2, NR2F6, ZNF768, NOP2, ERCC3, GMEB2, GTF2H4, RLIM, ZMIZ2, ZNF215, BUD23, SNAPC5, CDK9, ZXDB, BAP1, H2AC6, CTNND1, INO80E, HMGXB3, EIF2AK4, NUP85, NFKBIB, ERP29, ZNF444, HES6, PRKCSH, KAT5, CRIP1, SMG5, SEC16B, P2RY1, ATP6AP2, TRIM38, RNH1, FKBP8, EGFR, NAA60, MKNK2, ARRB1, CLPTM1, SETD7, POLD1, PDPK1, SALL2, MECP2, MBTD1, NCOA2, ZBED6, IRF5, MACC1, EEF2, KANK2, SORBS3, SMAD6, ZNF362, JUN, BCL3, RBPJ, TICAM1, TRADD, PSMB10, NPNT, TFE3, TFPT, PCK1, HMGA1, ZNF655, IGF2, LMNA, SIRT6, PIWIL4, TAF15, NFYC, KIAA1958, IRF6, ZNF205, HAMP, MPV17L2, ZNF667, BCL6B, SAFB2, ZNF775, CTDSP1, PRCC, MRTFB, TARBP2, F2RL1, MAML1, SRPK1, EGLN2, MYC, DAXX, F12, ZBTB22, MYBBP1A, POFUT1, MORF4L1, FZD5, SFPQ, MED10, MED12, RPS2, EIF2AK3, SMARCA2, TRIM8, NKX6-1, ZNF865, DNAJC2, MAF1, GATC, ZNF219, HGS, DAPK3, ZNF592, TEAD4, NFKBIL1, LTF, MED22, NFXL1, LSM14A, TOP1, GPRC5C, PTPA, MKKS, SNRPA, CDX2, TRIB2, CDC37, SATB1, U2AF2, ZNF440, MET, CHMP1A, LBH, CIC, CD4, CHD8, REL, BRD2, ZNF611, CTIF, RALY, MN1, BHLHA15, PRR13, SMO, RTF1, SUPT5H, MTG1, PIWIL2, ZSCAN21, MAVS, POLR2H, ZNF837, CAST, MNAT1, PTPN22, RUVBL2, UBAP2, PLA2G10, RHOG, CTH, OTUD7B, NACC1, CTNNBIP1, RPL39, ZNF664, PIM1, YAP1, ATF5, KDM6A, ZNF460, ZNF704, F2, RPS6KB2, EMSY, TIPARP, ZNF524, ZNF597, MED1, SUB1, HNRNPR, TRIM11, ASCL2, RNF41, RPL9, MED25, FZD2, ZBTB3, STRAP, ITGA6, H1-2, TCF19, KHSRP, PTGES2, TNFRSF1B, PPRC1, HMG20B, ETS1, ZNF324, SOX8, MNT, MRTFA, RBM14, C5, PRKD2, SIRT7, EP300, MLLT1, TRABD, HNRNPUL1, MIF4GD, RGS2, GREM2, CA9, SRCAP, NSD3, SCYL1, PAWR, EIF5, DNM2, POU6F2, PFDN1, MED31, TBL1Y, ZBTB26, ARRB2, KLF6, POLDIP3, IFI16, ZNF311, EDC3, RBM39, WDR5, MGRN1, SAV1, SMAD1, NFIA, TAF6, DNTTIP1, TOB2, KDM5C, IRAK1, G6PC1, CEBPG, NME2, OLIG1, KDM2A, CAMTA1, CAMK1D, PATZ1, CEBPA, VARS2, ELP1, ZNF420, CAMK1, EEFSEC, TSPAN8, NFE2L3, TARS2, USP16, TCF3, TSKU, NOS1, TET2, TCEAL4, MICAL2, DDX6, PBX1, MACROH2A2, PTK2B, CELSR2, LEFTY1, ZNF629, CDC6, ZNF598, SIX3, MAP3K5, SCRT2, MED15, TAF8, RPLP0, RPL7, ZNF213, SMARCD1, LANCL2, ATF3, SF3B4, UBXN2A, SCAP, PINK1, SCRT1, ILK, MNX1, LGR4, HIRA, CC2D1A, USP21, MKNK1, MAP2K3, FLII, GSPT1, TNFSF13, CRTC2, CEBPD, TCEA3, RBX1, STK16, VTN, HOXB2, ZFHX3, E2F3, TP53INP1, MEGF8, TRIM62, HIF1A, CSDC2, CBX4, FBXW11, INPPL1, ZNF618, TNIP2, TGIF2, THRAP3, IRF7, STAT1, GTF3C1, EXOSC5, ZNF710, C4A, BCAR1, HSBP1, HINT1, MTA2, NOSTRIN, TCF7L1, ZNF208, C6, EBF1, RBM15B, PRDM16, PIR, POU2AF1, LEPR, OTX1, HNRNPA0, S1PR1, HNRNPAB, HCFC1, AXIN1, CDC34, HSF1, XRCC6, ONECUT1, CCNH, RAF1, ATP2B4, RAB27A, NFKB2, FGF10, TRAF7, PNRC1, SMARCD3, TAF11, IREB2, SSB, ORC1, RBM8A, PARP10, SMYD3, DDX11, CCNE1, ELAVL1, MYBL2, SRSF9, SPRED2, ZBTB7A, NEDD4L, NR5A2, NPAS2, SMARCB1
